Paper: PMC9721459
Gene lists read by software from the paper's tables and supplementary files (Rummagene). Names were converted to human gene symbols, whatever the organism studied; row order is not kept.

Column: jjac076_suppl_supplementary_material.docx-0-Abbreviation
Caption: biomarkers: CEACAM1, VCAM1, CRP, SAA1, Ang-1, Ang-2, MMP-1, -2, -3, -9, EMMPRIN, TGF-α, IL-7 [**Supplementary Table 1**]  Click here for additional data file
Genes (9): MMP3, SAA1, VCAM1, CEACAM1, MMP2, BSG, CRP, MMP9, IL7
